Gene lists read by software from the paper's tables and supplementary files (Rummagene). Names were converted to human gene symbols, whatever the organism studied; row order is not kept.

Genes (15): TNF, CDKN1A, IL6, PPARGC1A, HMGB1, H2AX, LMNB1, UCP1, TERT, PRDM16, CDKN2A, ADIPOQ, PPARG, CEBPB, GAPDH
Column: 41598_2024_Article_74892.nxml-Table_1-Species

Paper: PMC11471870
